Paper: PMC10282549
Source: Rummagene, which extracts columns of genes from supplementary tables. Genes are given as human symbols even where the study used another organism, and not in the table's order.

Column: Table1.docx-0-gene; Table1.docx-0-gene_name
Genes (30): APOC1, C17orf107, CCDC61, CEACAM19, CHRNE, CNIH4, EARS2, EPHX2, FBXO46, HLA-DOB, HLA-DQA2, INO80E, KAT8, LACTB, LRRC37A, LRRC37A2, LTA, MIEF2, MS4A4A, NBEAL1, NDUFAF6, SCIMP, SLC25A11, SLC26A1, STX1B, STYX, WNT3, YPEL3, ZNF165, ZNF652

Column: Table1.docx-1-gene; Table1.docx-1-gene_name
Genes (40): APH1B, C17orf107, CCDC61, CEACAM19, CHRNE, DOC2A, DOK3, EARS2, EPHX2, FCER1G, GALNT6, GRN, HLA-DQA2, INO80E, KAT8, LACTB, LRRC37A2, LTA, MIEF2, MS4A2, MS4A4A, NBEAL1, NDUFAF6, NDUFS2, NYAP1, POLR2E, PPP1R37, PRSS36, PVR, PVRIG, SCIMP, SETD1A, SLC25A11, SLC26A1, STYX, WNT3, YPEL3, ZFP3, ZNF652, ZNF668

Column: Table1.docx-2-gene; Table1.docx-2-gene_name
Genes (30): C17orf107, CEACAM19, CHRNE, DOC2A, EARS2, EPHX2, GRN, HLA-DQA2, INO80E, KAT8, KCTD13, LACTB, LRRC37A, LRRC37A2, MINDY2, MS4A2, NBEAL1, NDUFAF6, NECTIN2, NYAP1, PRSS36, PRSS53, RAB8B, SCIMP, SLC26A1, TBX6, TRAPPC6A, WNT3, YPEL3, ZKSCAN1

Column: Table1.docx-3-Unnamed_18
Genes (17): ADAMTS7, CDKN2A, CFDP1, DHODH, DHX36, FHL3, FNDC1, MAT2A, MRAS, NBEAL1, PHACTR1, SF3A3, STEAP1B, TCF21, TERF2IP, TMED4, UTP11
